Gene lists read by software from the paper's tables and supplementary files (Rummagene). Names were converted to human gene symbols, whatever the organism studied; row order is not kept.

Genes (12): AKAP9 ANK2 CACNA1C CACNB2 CASQ2 DSG2 DSP HCN4 JUP KCNJ2 PKP2 RYR2
Column: pone.0133037.pdf-1-Gene; pone.0133037.pdf-3-Gene

Genes (5): ANK2 CACNA1C CACNB2 DSG2 PKP2
Column: pone.0133037.pdf-2-Unnamed_0

Genes (7): AKAP9 CACNA1C CASQ2 KCNE3 KCNH2 KCNQ1 SCN4B
Column: pone.0133037.s007.doc-0-Gene
Caption: 75th, and 95th percentiles were 83x, 216x, and 469x, respectively. (See S1, S2 and **S3**)  Consistently low-covered regions.Captured regions with less than 95% of their sequence covered at 20x (considered if detected in at least 5 samples). Chromosomic Region: coordinates of the region (hg19/GRCh37); Gene: HGNC gene symbol; Ensembl isoform, corresponding Ensembl gene isoform; Exon num, corresponding exon number; Num.samples, amount of samples in which region is tagged.(DOC)  Click here for additional data file

Paper: PMC4521779
